Paper: PMC10123996
Source: Rummagene, which extracts columns of genes from supplementary tables. Genes are given as human symbols even where the study used another organism, and not in the table's order.

Column: 12964_2023_Article_1117.nxml--mRNA_Targets
Caption: autophagy, is inhibited by rapamycin. Genes in the mTOR pathway are also targeted by miR-**2**  HSCs aging-related miRNAs and their miRNA target(s)FOXO3HOXA1p53TRAF6BRG1CDK3c-KITMXD1CXCL12TGFβ
Genes (7): CDK3, CXCL12, FOXO3, HOXA1, MXD1, SMARCA4, TRAF6
